Paper: PMC10089214
Source: Rummagene, which extracts columns of genes from supplementary tables. Genes are given as human symbols even where the study used another organism, and not in the table's order.

Column: pnas.2218330120.sd01.xlsx-Dataset_1-Unnamed_9
Caption: Dataset S01 (XLSX)  Click here for additional data file
Genes (778): TMCO1 MRTFA FAM194C BCL3 NKTR DCAF12 RECQL5 MAML2 CUX1 LCP1 RUNX3 MED12L FOXP1 STAG3 KCNH8 POU2AF2 USP37 PPP2R5C XXYLT1 TCTN1 ELK3 MACROD2 CDK11B PXDNL TNKS SYT17 PPP1R13B NTNG1 MBNL3 NUBP1 SLC46A3 SLC16A9 RASGRF1 CDK13 HSPBP1 SNX30 GPT2 ANKS1B RAP2A NFATC2 CDHR3 LMTK2 PLCG2 TRIM25 TRIM37 ZMYND8 CAP1 NUP153 NUGGC UGT8 PIK3C2B KIF5C CLTC LDB3 SIPA1L1 DTNB NOL8 RIC1 SLC16A4 SMARCB1 PPP2CA APBB2 RPS19BP1 AP1B1 DOCK10 CMTM7 ZNF407 ATP8A1 ENO4 RNLS HECW2 CHMP7 ADAP2 POM121 FHOD3 CMIP IKZF2 SMYD3 DENND4A MGAT3 TMEM123 PTPN1 CAPN10 SUSD3 STRN3 HMCES MYO5C MGMT ICA1 CTNNBL1 SYK XRCC1 BRIP1 PBX3 DGKG STX18 MAG JMJD1C ZC3H12A ARHGEF7 FBXO31 BCAS4 TSPAN13 TBC1D10A KIAA0930 CDK17 KCNMA1 NAA15 BLNK PMEPA1 CDC25B GTF2IRD2 PIK3CD MX2 PARP14 DMTF1 KDM2A ETV7 RPTOR SLC38A1 MYO9A CERK HIVEP3 RAD17 SMPD4 PHC3 ARPC1B ANK3 CCDC102A OLFML1 RNF122 SHANK2 ANKRD13D TFEB RGCC AFF2 LYPLAL1 MYO1D RPAP3 TSHZ2 TERF2IP TCF4 SEMA4B GRK5 MYO7B LYSMD2 ASAP1 WIPI2 MIGA1 TBC1D14 ADA TATDN3 FGD6 DOP1B INPP5D CHCHD3 ETV6 RC3H2 OPA3 SEC24D GCN1 TRAF3 RAB30 APBB1IP TSHR ZNF827 RHOF DOCK2 DOT1L PRDM2 DENND3 ARID5B SNX5 KANK2 SLC44A2 IL2RA CCDC149 SCAF8 FBXO38 LPP TPST2 SYTL3 SOX5 ARHGAP27 VAV2 CHD9 MDFIC ASB2 SMARCA4 CFAP57 CEP192 DNM2 CHST11 ZNF721 RFX1 UBE2R2 TRAM2 NTF3 PTCH1 RBFOX2 SSH2 CYTIP GRAP BICDL1 RABEP1 INPP5A MTUS2 LYL1 UBR5 ACAP2 ANK1 CCNT2 PARP1 SET CD244 EHD4 SSBP3 ASTN2 STK39 SORL1 GTF2A1 MDM4 CDK14 VAV1 RPS6KA2 CD247 VMP1 SIN3B CFAP299 ACADM VGLL4 STS DAPP1 SNX8 ST3GAL2 RASGRP3 KCNA3 CABIN1 MTMR4 PDIA5 CD40 ZNF250 SAMD12 UVRAG RASSF2 ST3GAL1 AUTS2 DCLRE1C JADE1 CYBB FBXO46 GOLGA3 ARHGAP11B BTBD9 NEIL1 STIM1 PRKAR1A ADAM28 SMG7 CCDC6 MYBL1 KAT2A JUNB ANKRD36 UGGT1 UTP6 IKZF3 KIF3B TRIO ARHGAP44 ZNFX1 CYP39A1 FANCA ZCCHC7 LPIN1 CCNY SAG ITGB7 TADA3 ZNF609 CDC42EP3 ARHGAP31 ACSL3 PASK FOXN3 POU2F2 TMEM229B PRDM15 ZCCHC17 MTOR FBLN5 MTMR12 AFF3 LIMS1 UQCC2 SUSD1 MFAP1 CIITA CYTH1 ZHX3 RNF19B CHCHD6 SC5D RFC1 MPZL1 PPP1R18 ILDR1 YWHAQ ZC3H4 COL19A1 ITSN2 MAPK10 RAP1GAP2 SYT16 XPNPEP1 TAF1A SYNE1 RNF169 BOD1L1 NELFB GCSAM SAMD4A SCAMP5 PDZD2 NCBP3 SLC38A9 MIOS LANCL1 BCR CEACAM21 DHRS12 EBF1 DPH7 UTRN KMT2C THAP3 CASP8AP2 JAK1 MROH1 SCPEP1 EEPD1 FAM13B DLG2 RGS8 NFKBIE ELK4 NUFIP1 OSBPL3 TMSB4X VASP MYL5 RHBDD1 B4GALT5 TNK2 ATM DIP2C GMDS SRPK2 ANKRD44 CDC40 PDGFD CLCN4 RANBP2 RNGTT CCNG2 BFSP2 CORO2B CHD7 PIK3AP1 S100Z SEMA4A ATOSA NUP210 JDP2 FBXO11 TCF25 COL23A1 RCOR1 SLC41A1 SLC39A11 TANK UBE3C DLAT THRAP3 MYO1E RASA4B TXLNG SNX25 RBL1 MTSS1 USP6NL HTT FCHSD2 NBPF8 EPS15L1 ENTPD4 RUFY3 MAP3K7CL MYOT MFHAS1 TTF1 VAV3 RHOQ SUN2 TK2 MAPKAP1 SLC6A6 MCTP2 BROX ABR BUB1 HIVEP1 SLCO4A1 NELL2 LRRC20 CNTRL CYTH4 CREM SLC23A2 CD79B PIK3R3 M1AP PALM2AKAP2 GCNT1 BRD10 SERHL2 NCK2 CLIC4 TRAFD1 SERINC2 FMNL3 KMO CNST RNF8 SEC62 NEDD9 TYK2 KAT2B NFX1 STIM2 SLC4A7 BAIAP2L1 MME XKR6 BIK GNB4 PRKCA NVL SND1 WWC3 HPCAL1 ZBTB38 RAB3GAP2 UBAC2 SPRED2 C2orf76 NSMCE1 EML6 ATP1B3 L3MBTL3 MYH9 GRIP1 SMIM14 MCPH1 ITGAL CR1L SLC9B2 PLEKHM2 SLCO3A1 TMEM243 CASK CADM1 ARHGDIB SEC14L1 UPF2 BCL2 DAP SLC16A7 PIGN ABCA6 SLC44A5 COA1 SHQ1 ITPR2 MYBL2 ITPKB FAM76B DENND5B NCOR2 PHTF2 ZNRF2 TMEM131 IRAK2 DDIAS MRPS31 BANK1 SERF2 DRAM2 HPS3 SLC9A7 RABGAP1L FOXO3 SLC43A2 FLOT2 CPEB3 KATNAL1 ABCA1 CADPS TAPBPL HVCN1 SIPA1L3 CERS6 OGG1 SCAF11 EMILIN1 TRMT1 SLC38A6 PIK3CB CTBP1 SLC37A1 DTD1 EPHA4 AMFR SNAP23 PSMA8 MYO9B SPECC1L KCNN4 ARHGAP24 TOM1L2 PAN3 TPCN2 SRC RP9 AK5 PTPRE TTC38 WWOX SNX22 EFNA3 TM9SF2 RGS6 BAZ1A IRS1 PHKB HMOX2 SH3TC1 CXXC5 RSPH14 DIAPH2 GAS7 CAMK2D CPNE5 PRPSAP2 PKHD1L1 CTBP2 ITK L3MBTL4 KBTBD8 CASD1 USP8 EXOC4 GPR137B MRPS27 ARHGEF1 FNDC1 ESR2 TACC1 CD82 MBD4 FAM184B PLVAP CLN6 PPP1R14C DBNL CREB5 TACC3 SUGCT SREBF2 CAPZA1 ARID1A NOD1 NRP2 EPB41L5 KLF13 DERL1 NFATC1 CLCN6 SEMA4D MGAT5 UMAD1 SRSF3 KLHL18 PALD1 ADAMTS7 TNFSF8 NXPE3 TTC7A ARHGEF3 KCNQ5 PKM ERP44 RBBP4 HERC4 ADAM19 MAST2 NCOA7 PSAP ZNF70 TTLL11 ITPR1 BAD GRK6 RBM44 UST XPR1 PHEX PRKCH TEC SLCO5A1 PPP1R12B NADK RAD51B NIBAN1 EHMT1 P2RY10 ALCAM AP3S1 LIN9 FNBP1 SNX3 OTUD5 ZDHHC4 LIMK2 NDC1 DEF8 PBLD NAV2 ARSB SNED1 MCM5 SNTB1 ZNRF1 EEIG2 KIF16B SGK1 KLHL14 PPM1L SLC25A37 NCOA6 RBM38 ZNF710 ACSF3 TNS3 CDK6 ENOX2 ARFGEF2 ZNF791 UIMC1 PPP3CA GALNT6 RORA STEAP1B TMEM50B UBE2O POU2AF1 NSMAF DIP2B HIVEP2 BUB1B SGMS1 CCDC12 CCND3 QSOX2 PRDM10 NCK1 PRICKLE1 PSMA6 ARSG FMNL1 SLAMF6 BCOR SDK1 ATP2B2 FERMT3 YIPF1 ZDHHC21 MOB3A MTF2 RILPL2 GRID1 ANKRD11 HIP1 CPQ SPCS2 IKBKB WDFY4 PLEKHA2 ENO2 MSN ZNF608 PRKCB CRTC1 STK16 HNRNPF ZNF341 BMF POLR2J3 CD96 TEX9 ORAI2 FAM193A ACO2 MND1 SLC1A2 MTMR14 LNPEP SYNE2 KANK1 SMAD1 PIK3IP1 EPS15 HLA-DMB BCAR3 CBLB ZFAT GUCY2C PLEK MRM2 PAX5 WDR48 SPAG16 NUDCD3 UBXN11 ZNF367 HGSNAT ABI1 AGO2 BLOC1S6 OFD1 CDYL2 TG PKD1L1 CLEC16A ADCY7 PARN TBC1D22A JADE3 UBE2D2 CDKAL1 TMEM132B RGS9 CNR2 FAABTP CENPM RCBTB2 SH3RF1 SULF2 TMED8 EGLN1 CCM2 NLK IGF2BP3 DMD MSI2 RBBP5 MX1 TNFSF15 XYLT1 GMFB GNG7 RPA2 NSMCE2 CD74 SH2B2 ANKRD33B ATP6V1E1 R3HCC1L

Column: pnas.2218330120.sd01.xlsx-Dataset_1-Unnamed_15
Caption: Dataset S01 (XLSX)  Click here for additional data file
Genes (1202): SLC27A3 FCRL5 ITGA4 ATOSA GRK5 PTPN1 GNG7 TACC1 BCAR3 RBBP4 MAML2 LIG1 SENP8 AKAP11 RAB3IP GALNT3 CBFA2T3 ASAP1 SLA SLC1A2 MACROD2 SERINC2 SAT1 RNLS CD1C FAM76B RICTOR MEN1 MSMP PLBD1 NANS SGPP1 DHRS12 HLA-DMB SATB1 TNFRSF1B DOCK2 PTGIS NFKBIA CERK NXPE3 SKAP1 TNFRSF14 GOLGA3 UBE2O STIM2 CD82 TSPAN33 ARHGAP31 RNF122 OPA3 MALT1 MBNL1 DHX58 NRP2 KCNN4 MORC3 EDN1 ZNF141 SIPA1L3 TXK DNAJB6 EPCAM PRKAR1A ZZZ3 L3MBTL3 SEC22A RAP2A JUNB SSBP3 TRAF1 VAV2 SEC14L1 ZC3H12A RSPH1 TM9SF3 CCDC74B MYH9 RBM38 SRSF3 CD244 DENND3 HES1 MAML3 PLEKHM2 YWHAQ DMTF1 CASTOR1 TNFRSF13B MX2 IDH2 LANCL1 FERMT3 CD53 ETV6 SEL1L3 MEF2C ICOSLG S100Z CRTC1 SEC62 NDUFB9 UBE2R2 GPR17 ZNF827 RGS9 ALOX5 HMCES LRRC37A DNAJC5B SETBP1 GMFB BHLHA15 ABI1 JAK1 MCM5 DAP ABHD5 WDFY4 LRRC20 UGCG RHBDD1 SLC45A4 FAM43A RASA2 BCL2 DOK1 NUP210 TERF2IP NCF1 ATG16L2 ZNF318 DDIT4 MRPS31 PPIAL4E TNIP2 FOXP1 MYO9B TCTN1 NFATC1 DERL1 OR1D5 PTTG1 NCOR2 SSPN ITSN2 JADE1 DLG2 TRIM69 PMEPA1 SAMHD1 NINJ1 PMAIP1 SNAP23 GPR137 KBTBD7 HAAO ANKRD36 PIK3R1 NFATC2 CDKAL1 ARL17A EIF3CL SFMBT2 ATP6V1E1 CD27 GCNT1 PIP NIPAL4 PRICKLE1 ZC3H4 SLC9B2 MYBL2 CCDC138 SLCO5A1 MTF2 ENTPD4 SYF2 WDR5 KIAA0930 BID MGMT CBLB TMSB4X ETV7 PLXNA1 RC3H2 SEC13 SCX LPIN1 CYS1 CYTH1 ELK4 RNGTT INSIG1 PLVAP RNF144B GPR137B SMAD1 RPTOR JAK3 ARHGAP27 RSPH14 EEIG2 ICE1 RIN2 FCN1 CARD8 CRELD2 ADORA2A TM9SF2 PKD1L1 DRAM1 HNRNPH3 TSPAN13 UGT8 METTL2B SLC61A1 PPP1R3G RASSF2 JADE3 SNX18 MCPH1 HSBP1 SYNE1 VASH2 ANKRD44 TGIF1 TP53INP2 ZNF250 PDE4D NSMAF ITGB7 HTRA4 TBC1D9 PIGV PRDM15 SRC TMEM200C TATDN2 CCDC97 MGAT5 DCBLD2 LYL1 LYSMD2 ZNF460 SPRED2 KIF16B KCNA3 NTF3 DAD1 ACAP2 DUSP4 KDM8 SUSD2 CREB5 HNRNPF ERP44 IKZF2 GNB4 ITPKB CTDP1 MTMR14 RORA TRIM25 EML6 PSD2 TNS3 DMXL1 MMP7 TMEM135 CRB2 ZNF486 CYTH4 INF2 WIPI2 SERTAD2 MDFIC UBE2K LCP1 CD320 MX1 RGPD1 SETD7 DAPP1 CCNB1 SERP2 USP6NL PALD1 PIH1D2 TCF4 TAF4B AZIN2 STIM1 SCAF11 MCTP2 IKBKB KDM2A CCNY TTLL11 ZNF367 TXNDC5 CEP97 RNF19A MAST2 LDLR NTNG1 EFNA3 EPS15 CDK5R1 ZBED11 VGLL4 FBXO38 PDE4B BCR ZMAT3 SH2B2 DDX6 BRIP1 SEMA4A RBL1 FAM228A MBNL3 LYN EEIG1 OGG1 FABP3 CHD9 PIM2 UGGT1 KBTBD8 TMEM125 ATP6V1G1 ARL14EP CSF3R LHX8 RPS6KA1 SOD2 GALNT11 RPL21 AP1B1 MMP23B ZNF804A BMP2K UBE2D2 CEP85L CD40 KLHL42 EPS15L1 SHISA8 PGAM2 LIMK2 CERS6 DDI1 MYL5 EBF1 PRKCA LVRN ITGAE F13A1 SYT17 LBR S1PR1 ARPC1B KCNH8 FGD6 ELK3 CENPM CCL4 RASA4B NRBF2 ASAH2 MTMR4 B4GALT3 SLC24A1 FAM194C PIK3C2B XYLT1 EHMT1 FBXO46 LDB3 LRGUK CLEC16A CAPN13 KDM3A CD83 EAPP RBBP5 SLC38A1 HPS3 FCRL3 ARID5B COQ2 FBXO31 NELL2 ZNF703 MME TEX9 DMXL2 PRM1 RAB30 RHOF THEMIS2 TEC RABEP1 LMO2 MAD1L1 CNST SLBP POU2F2 PPP3CA SPCS2 MMD CLDN23 KANK1 BCAS4 CAPN10 PLEK NOD1 PALM2AKAP2 CDHR3 MRPS27 SLC2A5 CD247 SLC12A7 SIPA1L1 PHC3 ATM SPAG16 VSTM2L SMIM14 ABCA1 RPA4 NFX1 KLF13 SERPINB6 RUNX1 MAP2K6 GBGT1 CTDSP1 HIF1A DDIAS RNF8 ANK1 AKNA LONRF1 EDEM3 KLHDC4 HSPBP1 CCDC102A STK39 AUTS2 MEF2A IL13RA1 DTNB DHRS9 ENO4 VMP1 SH3BP5 PRKCB IFNG GNAZ CA8 ZFYVE21 ANKRD33B RRM2B SSH2 SMG7 ULK4 ICA1 RPS19BP1 INO80C UVRAG TPCN2 SNTB1 RGS10 AKAP8 BUB1 CEACAM21 USP8 NDUFC1 CHD7 UST MOSPD2 TMEM214 IRS1 ZNF407 TACC3 TNKS DEF8 SEMA4D ADCY7 LOXL2 ACADM FRMD6 LYPLA1 DUSP6 IARS1 RUFY1 C1D GALNT17 TSHR PLEKHO1 MGAT3 MIOS CXCR4 HIVEP3 TFEB EMB ISG20 NFKBIE ANKLE2 CABIN1 RASA1 ZNF70 NOTCH4 EXT1 UTRN RGS1 EFHC1 KCNMA1 STK17B MTERF4 CUL3 MND1 PIGN CDK6 MRPL4 MAF RCOR1 RAB44 CTTN PPM1K FCHO1 LYPD6B CDCA7L APBB1IP OLFML1 VPREB1 NCK2 EDN2 SPARC SIAH1 DNMT3A P2RY12 KATNAL1 IFT122 CLIC4 SMARCB1 E2F3 ANK3 MATCAP2 CASD1 SGSM3 ARHGAP44 CD79B RAB14 BMP3 PPP1CC MSI2 USE1 SLC39A13 CLNK SIN3B RBPJ CDV3 BANK1 AKAP13 BLOC1S6 TMEM229B GH1 SLC4A7 KMO IL20RB ATP1B3 LAPTM5 MYLIP MALSU1 ATP6V1C1 ZCCHC10 SRPK2 KCNMB4 MIXL1 SGK1 SLC38A6 SNX3 UACA MRPS18A AGPAT5 ANKS1B ITGB8 CARHSP1 WWOX ARRDC4 SLC15A4 NEIL1 ZNF280D STK16 BRI3 AP4S1 GAS7 PRDM2 TTC39C PLEKHA2 GPT2 ASPH MAST4 ZHX3 PLEKHJ1 WDR19 FNBP1 JAKMIP2 SORL1 PHTF2 GRAP ARHGEF10 GPCPD1 SLAMF6 BLM ARSB RBM26 ALCAM NBAS RASGRF1 RCBTB2 DIP2B FSD1L CXXC5 KIAA1614 CCM2 TMEM131 SEMA4B SLC43A2 SGMS1 FMNL1 BCL11A TC2N BUB3 RPA3 CR1L EGR2 OSBPL3 SDK1 CAPNS1 GNG2 PTCH1 LRIG1 SLC2A3 MTOR PIK3CB SOX9 C2orf76 PTMA AFF2 TATDN3 HVCN1 NOTCH2 BAZ1A QPCT RAD17 SHQ1 FTH1 CCR1 TOP1 CORO2B GRHPR CCDC149 HCK FUCA1 SIAH2 ARHGDIB ATP8A1 MAP3K7CL WEE1 SEMA7A RFTN1 RHOQ SMNDC1 PIP4K2A UTP6 CHMP7 PIK3R3 CD2BP2 ARSA TRHR ZNF396 ANKRD46 LIMS1 TRIO RNF169 CEPT1 TBC1D5 SYTL3 SLC25A37 INSIG2 METAP2 FCHSD2 FAM156B MCM3 AP1M1 SH3TC1 ATN1 NEXN HNRNPLL NAPA STEAP1B TLE3 SLC1A1 ARFGEF1 METTL14 ILDR1 PHEX POU2AF2 TPRG1 RFC1 SMYD3 GMPR FEZF2 PPIAL4A CREM CUX1 TYK2 KCNQ5 MSN IRF8 LDHD PARM1 KIAA1328 HERPUD2 EGLN1 MAG TRPV2 PARP14 CNOT6L PIK3AP1 CD44 SERPINA9 ARL4C RASGRP3 GPR82 INPP5D GTF2IRD2 IL17C TMEM209 CHST2 CRYGS TMEM50B PHYKPL SPDYC AMN RILPL2 VAV1 DENND6B NUGGC MSANTD1 SUSD3 CHMP4B RFX1 PTPRE MAPK10 BFSP2 LNPEP CAMK1 SLC41A1 CROCC SP1 CADM1 TRIM37 CYP2R1 RGS8 DUSP10 CCDC167 SCPEP1 B3GALNT1 UTP3 CALML4 CPQ SLC6A6 CNR2 MTHFR SUN2 CR2 NUP160 ZNF609 RIC1 AACS MARCKS SIRPA SUCLG2 PCMTD1 AMZ2 MEF2D KLF6 CHST11 TNK2 TMEM170B CDKN2C HYPK ATF7IP SLCO3A1 STAT4 MC1R EPN2 SEC61B UBE2G1 ARHGEF7 BOD1 PPP1R14C XPNPEP1 PAX5 ITGB2 MRPL36 KLHL14 HPCAL1 VIL1 BIK TMEM163 ZDHHC21 CD69 BTG2 CALCOCO1 SPINK2 PSMA6 NUDCD3 BTG1 VAV3 MNS1 VASP BCL6 POTEA GRK6 RAD23B ITPR1 ACP5 CAP1 CBS EMILIN1 CD96 ITGB1 ABR PSMD6 RMI2 KCTD7 PARP1 NEDD9 SCCPDH PARN DCAF12 RAPH1 RNF135 ACO2 LCOR CCND3 PTPN18 UPF2 CGGBP1 CHI3L2 XBP1 XKR6 ARHGEF1 NADK KIF9 INPP5F ST3GAL1 PRPSAP2 EED SH3BGRL3 SC5D OFD1 SREBF1 KIAA0040 MYOT CAPZA1 PAG1 SLC25A19 CXXC1 PXDNL ARFGEF2 NDC1 ITGAL NUDT1 FAM111B CHMP6 EGR3 SLC16A4 STAG3 BTBD9 SLCO4A1 SULF2 ITK HIVEP2 LYST NDUFB7 BMP7 MOB1A OAZ2 EEPD1 IRF2 TSC22D3 CASP8AP2 TMEM185B SCAMP5 SLC9A7 KIF3B PSAP GNB5 AGFG1 QSOX2 IL2RA MANBAL RNF19B USP12 MAP3K8 MTSS1 SAMD4A CYP39A1 UBE2E2 TMEM123 S1PR2 FAABTP TMCO1 KLF2 ACSF3 CDYL2 SCAF8 SYPL1 UQCC2 JDP2 DYNLT3 BUB1B MAPKAP1 RABGAP1L LAX1 GRID1 GPR18 UIMC1 CMIP HSPA4 MCFD2 ADAM28 HGSNAT RBFOX2 CD74 AMFR PPP1R18 SAP30BP NKX6-3 PKM ACTR3 AGRP SLC16A9 TMEM132B SEC22C FOXO3 CEP192 DCLRE1C CDK14 WDR33 SLC44A2 HMOX2 CHCHD3 SUSD1 MED28 MAP3K1 CLCN4 TMED8 PPP1R12B TP53INP1 TK2 ZNF608 POU2AF1 TSHZ2 ZMYND11 NUBP1 RALGPS2 ARSG ORAI2 MYBL1 COMMD10 FAM177B PIK3IP1 FOXC1 DENND5B CDK13 ST3GAL2 MYEOV TRIB1 PBX3 TBL1XR1 TANK MTMR12 FOXN3 SLC4A8 RUFY3 NEDD4L NUP153 CAMK2D CDK17 CCR7 SYK R3HCC1L MFHAS1 CCNT2 TNFSF15 TMEM243 SLC23A2 MOB3A TTF1 STS MTUS2 SNX30 NLK RSRP1 ZNF787 FAM81A BLNK ATP6V1G3 FNDC1 HMBOX1 MYO1E TMCC2 SYNE2 LYPLAL1 SOX5 RPAP3 GFOD1 TRAFD1 PPP2CA MSH6 CMTM7 CDC42EP3 OTUD1 CNTRL FANCA BET1 NUFIP1 ABCA6 SERF2 FGD2 HIPK3 FCRL2 NCOA7 TMEM200A ARHGEF18 DEGS1 SLC25A33 RGCC EBAG9 FLOT2 NSG1 CYBB ANKRD13D P2RY10 BATF PDLIM1 SPON2 POMP SET ZNG1A RFX3 MDM4 PTH1R COA1 BMF MBP AGO2 CTBP2 AHR YWHAZ USPL1 ZNF791 TRIM32 HERC4 UBP1 BOD1L1 RP9 FTHL17 PTPRC SNX22 RAB9A SINHCAF RAB35 HIVEP1 PTEN SLC9A8 LRRC32 PHKB TBC1D14 CPEB3 GRIP1 REV1 PEX39 PTOV1 FAM13B TFIP11 BCL2A1 TXLNG SLC38A9 DGKD SNX25 PER1 TNFSF8 KANK2 GOLPH3 CLTC XRCC1 TOR4A NPTX2 QKI SPEN TAF1A SLC46A3 ATF7IP2 CYTIP TLK2 BMP8B CDC40 SLC37A1 ZDHHC4 MLANA ACYP2 TBC1D22A RBM44 PRKD2 THRAP3 ARHGAP24 MCL1 IFNGR1 TRIM2 DYRK2 ACSL3 IGF2BP3 RAP1B COL19A1 TTC21A ANKRD11 TCF3 INPP5A ANKDD1A EPHA4 DGKG FMNL3 SERHL2 RUNX3 HHEX MTRR BCOR IL10RA PTGER4 ARHGAP11B COPS8 SPDYE2B CCNG2 GCSAM DOCK10 CLMB USP3 ZFP36L1 ASB2 ENPP5 EHD4 NSFL1C TBC1D7 LBH SUGCT PLCG2 MPZL1 SLC5A3 IKZF3 DPF3 CYB5R3 APBB2 SLC16A7 ADA ZMYND8 TERT VAMP1 PRDM10 LPP KLHL6 ARHGEF3 CCDC6 DEXI SLC9A3 CERS4 HMHB1 SLC39A10 DNM2 RNASET2 PPP2R5C RPS6KA2 SLC38A2 ZNF524 CDC25B METTL6 BCL3 SNED1 DPH7 SH3RF1 GCLC THAP3 CD79A

Column: pnas.2218330120.sd01.xlsx-Dataset_1-Unnamed_18
Caption: Dataset S01 (XLSX)  Click here for additional data file
Genes (1209): SIPA1L1 LNPEP SGPP1 RBM38 PPP1R18 GALNT3 TMEM214 SLC25A37 GBGT1 RHOQ IL13RA1 CD96 FAABTP PKD1L1 NUP153 CCDC167 CAPZA1 EHMT1 SCPEP1 GNG2 LIN9 SLC12A7 COMMD10 CUX1 EGR2 CFAP57 SMARCA4 XPNPEP1 COL23A1 LYL1 DUSP4 LDB3 PPP1R14C DNM2 WWOX NPTX2 ACTR3 ACSF3 STAT4 SGK1 SLC16A4 ADCY7 CASK MFAP1 TERF2IP IKZF3 SPCS2 SATB1 CLMB SGSM3 RGS8 ZNF396 MMP7 SLBP SLC2A5 CERK IFNGR1 MYO7B MORC3 SMNDC1 ZNG1A SUSD1 CROCC HIVEP3 KLHDC4 ZDHHC4 DYNLT3 LRRC20 ADAM28 CD40 GRAP MTMR14 CREB5 TMCC2 NFATC1 UBE2D2 EPS15 NFATC2 RILPL2 SERPINB6 SOD2 UBE2R2 ASB2 MOB3A LBR CDV3 ATF7IP2 ITGAE ATP6V1G3 SLC9A8 MAST2 BOD1L1 B4GALT5 ARRDC4 ENO4 CPNE5 CYS1 CCNT2 CD2BP2 TXNDC5 JUNB MMD UBR5 RBM26 NCF1 TCTN1 CREM ANKRD11 SIAH1 ALCAM TRMT1 PALM2AKAP2 MDM4 MRPS18A CDK17 CYP39A1 CD82 RNGTT MYL5 KLF6 TBC1D22A TTC38 CPQ RPS6KA2 GRK6 IL17C GTF2IRD2 XXYLT1 SLC39A10 TTC7A ANKRD46 PBLD SEC13 RGCC ELK4 ARHGEF7 DOT1L MACROD2 CD53 FAM193A EMB ZFP36L1 TGIF1 HSBP1 SUGCT MEF2D PTPRC ZNFX1 RICTOR SERINC2 AGPAT5 PTEN PSMA6 PPP1CC BCAS4 YWHAQ HECW2 GRK5 SLC4A7 ACADM CYTH1 POM121 TLK2 PIK3R1 FRMD6 ADAMTS7 ZNRF2 NEDD4L PLCG2 NSMAF SYK FLOT2 TNFRSF13B HIPK3 CHMP7 FTH1 TSPAN13 MANBAL TNFSF8 EEIG1 CERS6 ENO2 ULK4 ACYP2 CLTC RAB3GAP2 INPP5D RUFY1 RP9 RPAP3 LYN MGMT BET1 ASAP1 CLIC4 JADE3 ABR MAST4 CXXC1 KCNMA1 SOX9 DERL1 CEP97 ETV7 MOB1A ARPC1B PSD2 GTF2A1 KLF13 SYTL3 AP1M1 DDX6 PEX39 CBS DAD1 ARSG MTSS1 NOL8 OTUD1 BAD SLC44A2 ZNF710 CPEB3 TRAF3 SLC2A3 HIVEP2 RPA2 PSAP USP6NL STS PTOV1 SYNE1 ZNF804A S100Z ANK3 STAG3 ABI1 HMOX2 RPS6KA1 CDC25B TMEM229B ARHGDIB SERPINA9 TNS3 MYBL2 CD74 UPF2 DGKD NSMCE2 CD83 LIG1 SLC16A7 P2RY10 PHKB RSPH1 EPS15L1 PDE4D BCL3 ARID5B DIP2B SEL1L3 JADE1 ZC3H4 TRIM32 MTMR4 PLVAP VAV3 GMPR MBD4 ZNF460 CBLB TFEB SNX25 PAN3 TMEM135 MFHAS1 SH3TC1 RHOF NOTCH2 SAT1 FHOD3 BMP8B SIN3B SLC6A6 RIC1 KMT2C PDZD2 RUNX1 MROH1 ZNF721 SET FNDC1 PIK3C2B RASGRF1 POU2AF2 RFX1 TXLNG PTMA FBXO31 SLC43A2 CAPNS1 STIM1 SNX22 MAD1L1 DENND6B PLEKHM2 FMNL1 TNFRSF1B DTD1 RAP2A ITGB8 ENTPD4 GFOD1 RNF19B MAP3K1 PPM1K PIK3IP1 MSI2 KIAA0930 UMAD1 KBTBD8 RNF144B RSRP1 SLC15A4 CCDC149 PLEKHO1 MYO5C CIITA BLOC1S6 KDM2A COL19A1 LPIN1 TPST2 ITSN2 RNF122 SSH2 LYSMD2 PMAIP1 TEX9 CDCA7L RASSF2 BCOR ARSA PRDM10 SPAG16 CCND3 TCF25 ZNF367 FANCA SEC61B TAF1A ZHX3 EDN1 MIOS RBBP4 C2orf76 DPF3 CMTM7 MBNL3 TMEM163 TMCO1 SIPA1L3 SNX18 AGO2 CCDC97 DEF8 SMG7 CTDSP1 RNF8 RAD17 FBXO11 TRAM2 PIK3AP1 PHEX SRPK2 ST3GAL1 APBB2 MTMR12 ATF7IP KCNN4 SSBP3 INSIG1 ANKRD13D EPN2 ZBED11 PAX5 FAM43A IRAK2 SLC9A3 RBBP5 EML6 HES1 TMED8 ACSL3 FERMT3 EFNA3 LAPTM5 CEACAM21 HIF1A TK2 INSIG2 FAM194C CTBP1 POLR2J3 RGS10 DPH7 BTBD9 BRD10 RABGAP1L HGSNAT PTTG1 ANKRD36 F13A1 TP53INP1 MAML2 ZNF787 KIAA0040 SLC25A33 EED AP3S1 DYRK2 KATNAL1 CLEC16A DOCK2 NFKBIA INF2 BCL2 IL2RA PDLIM1 MRPS31 SLCO3A1 ITGB1 GRID1 QSOX2 SETBP1 HIVEP1 SRSF3 MME PARP1 ZBTB38 PIK3CD MCL1 AFF2 RC3H2 DDIT4 DOCK10 XPR1 RBM44 ITPR1 PARN TBC1D7 EAPP PRKCH ARHGEF3 LMTK2 ANKS1B SLC25A19 BUB1 MYO9A ACAP2 USP12 BAIAP2L1 CHCHD6 RAD51B NDUFB7 CAPN13 TMSB4X FGD6 SGMS1 ARHGAP44 FAM184B SEMA7A CALCOCO1 TRPV2 SLC46A3 TACC1 B4GALT3 UGT8 ZNRF1 DENND5B RUFY3 QKI SCAMP5 SLC39A11 L3MBTL4 PXDNL MARCKS WDR5 CYTH4 AKNA CNTRL PPP1R13B EEPD1 TACC3 VASH2 CTNNBL1 CHST11 CHI3L2 SLC23A2 PLEKHA2 TNFRSF14 PLEK L3MBTL3 SMAD1 MYEOV RPS19BP1 RGS9 TRIM25 SMYD3 HMBOX1 MRPL36 INPP5F DGKG ISG20 TANK WIPI2 TNKS MYBL1 FAM156B BMF PRKCA GPT2 RHBDD1 DNAJC5B CDK11B NTF3 FCHSD2 KCNH8 CHD9 HHEX ABCA6 DENND4A HIP1 FAM76B YWHAZ AMFR EHD4 NAA15 MTRR WDFY4 SH3BP5 RASA4B SND1 DRAM2 LIMK2 CNR2 RFTN1 JAK1 MCM3 RAP1GAP2 LIMS1 COQ2 TMEM243 PPP3CA TADA3 ARHGAP27 IL10RA PTPN18 LYST UGCG NUP160 TMEM131 CRYGS DTNB LCOR CLNK RGS1 SAMD12 POU2AF1 CDK6 UBAC2 TSPAN33 RUNX3 SLCO5A1 CASD1 PSMD6 SPECC1L SDK1 RCBTB2 PER1 SLC9A7 FNBP1 ZMYND8 AP1B1 CD247 ELK3 MGAT3 PCMTD1 XRCC1 TATDN3 CYBB TRAFD1 ARHGEF1 DRAM1 MYO1E ZC3H12A UBE2G1 POMP ZNF486 NKX6-3 FCRL5 MRPS27 KCNA3 ATOSA SERF2 LONRF1 FGD2 NOD1 HCK SEMA4D ZNF141 SUCLG2 BIK SLC38A2 NINJ1 SERP2 DIP2C CDKAL1 PDE4B RNASET2 ACO2 LRIG1 UBP1 CCL4 SOX5 MBP HLA-DMB MAML3 SUN2 NEXN WWC3 KANK1 LYPLA1 SUSD3 RAB3IP SMARCB1 CCNY RABEP1 SEC14L1 SP1 EPB41L5 BCL6 TRIM69 ASPH TYK2 EPCAM GCSAM CD27 BOD1 PRM1 GCLC RMI2 ZNF407 SCAF8 ATP6V1C1 NRP2 POTEA SEMA4A GPR137B KCNMB4 TMEM209 ANKDD1A NBPF8 SORL1 SLAMF6 SPDYC CEP85L RIN2 CXCR4 DIAPH2 CAPN10 DMXL2 FBXO38 AKAP8 FAM177B CADM1 SLC16A9 SHQ1 SPINK2 NANS CSF3R SLC5A3 TSHR RAB35 IGF2BP3 ACP5 E2F3 TBC1D10A AMZ2 MEN1 RNF169 PKHD1L1 TRIM37 NUBP1 HMHB1 SIRPA THRAP3 VASP CTBP2 NFKBIE CDC42EP3 PRKD2 SLC38A9 METAP2 MNS1 FOXP1 MAPK10 SEC24D TBC1D9 SYF2 NELFB SLC38A1 ETV6 TSC22D3 ANK1 AACS OTUD5 BATF JMJD1C TRIO ZNF280D CGGBP1 SLC41A1 IRF2 KBTBD7 BLM TTF1 SLC1A1 RFC1 GCNT1 UBXN11 WDR48 WDR33 DLAT AKAP11 STRN3 BCL2A1 SH2B2 TLE3 STK16 TRHR CYB5R3 JAKMIP2 SYNE2 DAPP1 KLF2 GNG7 IKBKB DMD SAMD4A NCK1 SYT17 CARHSP1 GUCY2C MAG IFNG NXPE3 PRDM2 IKZF2 RNF19A MED12L USP3 TNK2 ALOX5 TMEM200A NTNG1 NEDD9 HVCN1 RBPJ FSD1L TOP1 BMP3 PTPRE DMXL1 NCOR2 TTC39C PRKAR1A ZCCHC7 PASK USPL1 PTPN1 SNED1 PMEPA1 BTG2 DENND3 METTL6 RASA1 ABHD5 HTT ZNF250 EDEM3 VGLL4 ZMAT3 SLC38A6 ESR2 PARP14 ZNF791 CCM2 SYPL1 SLC39A13 COPS8 ARL14EP KANK2 TCF4 BUB1B SEMA4B UBE2O SH3RF1 GOLGA3 MAP3K8 ITK UQCC2 NUP210 HSPA4 ENOX2 ITGB7 MSMP KMO UIMC1 SNX30 MSN ADAM19 SLC27A3 CDYL2 BCAR3 MPZL1 DHRS12 EXOC4 EMILIN1 HPS3 BID CHST2 STK39 NELL2 NADK TBC1D14 EGLN1 EEIG2 NKTR FCRL3 UBE3C FBXO46 FOXN3 METTL2B ATP8A1 MTUS2 SMPD4 TOM1L2 LRRC32 CARD8 DUSP6 UACA SPRED2 TRIM2 RORA LOXL2 ARHGEF18 CUL3 CADPS WEE1 ZDHHC21 C1D CENPM LYPLAL1 HNRNPLL STK17B OLFML1 ITGAL ITGB2 PTGER4 DLG2 KCTD7 PIP ARL17A ZZZ3 MAP3K7CL BMP7 TMEM170B GNB4 TRIB1 RFX3 PKM PHC3 DUSP10 VPREB1 ENPP5 IRS1 PRPSAP2 KLHL6 ZNF341 RPL21 RNLS CLN6 PBX3 ARID1A DCLRE1C KAT2A FOXO3 ATP1B3 KIF16B LPP MALT1 CD79B BAZ1A CASP8AP2 FBLN5 CBFA2T3 SKAP1 CD244 CMIP OFD1 RAPH1 TMEM132B LCP1 MYO1D ERP44 TRAF1 SETD7 CDK13 UTRN NSFL1C AZIN2 MRPL4 FAM13B MYLIP TM9SF2 RAB30 HERC4 NAPA SLC9B2 CABIN1 BCR LRRC37A CRTC1 KCNQ5 XBP1 SNX3 RECQL5 PRICKLE1 NEIL1 VMP1 PHTF2 OPA3 KLHL14 CA8 NCK2 SLCO4A1 NOTCH4 FCHO1 TCF3 NUGGC CERS4 ITPKB HERPUD2 BANK1 AGRP CD79A CDK14 ADAP2 CHD7 CDHR3 APBB1IP STIM2 CD44 NVL GPCPD1 AFF3 TMEM123 PPM1L CLDN23 FMNL3 RAB9A MGAT5 RBL1 DCBLD2 TAPBPL XYLT1 MX1 CLCN6 SERHL2 DAP UBE2K SRC MCM5 THAP3 ARSB HNRNPF TNFSF15 CCDC12 TMEM50B HAAO SPARC AGFG1 SEC62 HMCES AHR SC5D NDC1 ZNF318 TSHZ2 CAP1 GMFB ZFAT ANKRD44 LMO2 GOLPH3 CRELD2 GALNT6 SNX8 KDM3A GAS7 COA1 ARHGAP31 UTP6 TERT CTDP1 ARFGEF2 INO80C STX18 CNOT6L PDGFD GNAZ JAK3 EIF3CL CCDC102A CR2 POU2F2 CYTIP ZNF703 ARL4C KLHL42 PRDM15 PPP1R12B USP8 ZNF70 NFX1 BMP2K GMDS ABCA1 MND1 AUTS2 YIPF1 PTCH1 VAV1 EGR3 ZCCHC17 CD320 RSPH14 CRB2 QPCT ANKRD33B PPP1R3G MYO9B KIF5C MX2 ZNF827 S1PR2 SFMBT2 ZNF609 BROX SNTB1 R3HCC1L STEAP1B PIGN SNAP23 MDFIC CD1C LANCL1 MAP2K6 MAPKAP1 SNX5 SPEN CDC40 TG CEP192 SLC1A2 RALGPS2 ATP6V1E1 SMIM14 PIP4K2A DDIAS PPP2CA FAM81A FCRL2 MCPH1 HSPBP1 USP37 PAG1 UST UGGT1 CCNB1 SREBF2 CYP2R1 SLC44A5 SHANK2 PRKCB GRIP1 PALD1 CHCHD3 RASGRP3 ICA1 KAT2B ICE1 WDR19 UBE2E2 CXXC5 PDIA5 XKR6 EPHA4 DHRS9 ATP6V1G1 MYH9 RAD23B ZNF524 GH1 MEF2C SLC37A1 DCAF12 PARM1 BCL11A ICOSLG CAMK2D VAV2 NAV2 ARHGEF10 MTF2 CORO2B OGG1 MTOR SCAF11 JDP2 ILDR1 ZCCHC10 INPP5A SYT16 CR1L RGPD1 UVRAG ITGA4 LAX1 NCOA6 RCOR1 IRF8 ITPR2 NUFIP1 SSPN DMTF1 LBH PIK3CB ATM TBC1D5 DOK1 THEMIS2 ZNF608 FAM111B ORAI2 BLNK BUB3 UTP3 SLC61A1 MEF2A EBF1 RPTOR ST3GAL2 AKAP13 MCTP2 TPCN2 CD69 RAP1B NLK CLCN4 ARHGAP24 MBNL1 ADA OSBPL3 RANBP2 CCR1 PPP2R5C BTG1 TEC SULF2 BFSP2 PSMA8 NCOA7 ARFGEF1 NBAS KLHL18 KIF3B RBFOX2 MOSPD2 BRIP1 NUDCD3 CDKN2C DBNL HPCAL1 CCNG2 PIK3R3 CCR7 CNST ARHGAP11B FCN1 TBL1XR1 CCDC6 NSMCE1 SERTAD2 MYOT S1PR1 TTLL11 SIAH2

Column: pnas.2218330120.sd04.xlsx-Leading_edge-Dataset_4b_Leading_edge_geneset_in_GSEA_of_CREBBP_KMT2D_wildtype_vs_co-mutated_human_GCB-DLBCL_cases
Caption: Dataset S04 (XLSX)  Click here for additional data file
Genes (185): PDE4A RARA ACVR1B HLA-DMB ACAP1 FGD2 ARRB2 BCL9L CSRNP1 GM2A HLA-E TEX9 AIF1 FYN APOC2 CEACAM1 RAB37 PIPOX SH2D3C TSPAN32 CSF2RB CD300LF PTPN7 IL2RB FGR SH3BP2 CXCR3 GPR137B HIP1 LAT2 NDRG1 TBXA2R PDE2A RYR1 FLT3 ZNF385A COTL1 MORN1 SNX20 NRROS ACOX3 TNNT3 PSEN2 COBL SH3BP1 SUSD3 LRRC25 USP2 SSBP3 CYP27A1 NEU1 PSTPIP1 PLB1 TNFRSF1B SLC7A7 SEMA6B GSN HLA-F EHD4 GIMAP4 PACSIN1 CORO7 ADAMTS10 TMEM52 LRRC56 PTMS NOD2 KIF9 RNF130 PBX4 AVPR2 BTNL2 HAAO LRRC3 CACNA1S FSCN1 ZBTB32 ACKR2 LTA PREX1 XKRX ABI3 LFNG S1PR4 SELPLG CFP ZBTB7B ADAP1 LCP2 ETHE1 EMID1 TMED6 ICAM1 GNA15 RASGRP4 SLC8B1 PADI2 TKTL1 ARID3A CD81 IL2RG CAMK2A CD74 IRF7 PLD4 SEMA4B APOBR OSBPL5 CD59 LRRC32 RNF183 THEMIS2 SLC45A4 RHBDF1 TMEM51 PPDPF NRGN DOK1 M1AP TMEM132A EBI3 PCK2 CRISP3 MICAL1 LST1 ALDH2 CYTH4 MYO1F CLIP2 TRAF4 MGAT1 PMEPA1 GIPC3 SLC37A4 TNF SLC2A6 FHL3 ALDH3B1 SLC39A4 RAB11FIP4 NXPH4 PLEKHO2 STAC2 LAX1 PALM LGMN LSP1 VASP CD2 BIN2 EMP3 COL15A1 PHLDB3 KCNB1 TNNI2 ESPN PDLIM2 TOR4A RHOF CPNE5 RGS14 NGFR ECHDC3 GATM NEURL3 ABTB2 CBFA2T3 SH2D2A GPR18 SAMHD1 NR4A1 SCIMP BMF ITGB7 TNFRSF13B CYB561A3 CXXC5 MVP ST6GALNAC6 TOGARAM2 SIGIRR SERPINF1 NCF4 ZYX ITGB2
